Source: Rummagene, which extracts columns of genes from supplementary tables. Genes are given as human symbols even where the study used another organism, and not in the table's order.

Genes (15): NDUFB7, HPCAL1, MGST3, RPH3A, GABRA1, AHCYL1, TCEAL5, TTYH1, UGGT1, INF2, TIMM13, STX1A, TIMM8B, CACNG3, MPC2
Column: media-1.xlsx-20_MousePWAS_positive-Unnamed_10
Caption: a final data matrix of 3,368 proteins measured across 70 total samples (Fig. 1; **Supplemental Tables 1**)

Genes (14): TUFM, MTFP1, CTNNB1, PDE4B, VAPB, HADHA, EPB41L3, SRGAP2C, MGLL, RPL4, ATP1A3, CPLX2, RPS15, BTF3L4
Column: media-1.xlsx-20_MousePWAS_positive-Unnamed_11
Caption: a final data matrix of 3,368 proteins measured across 70 total samples (Fig. 1; **Supplemental Tables 1**)

Genes (14): RPS28, SERBP1, MTX3, AGPAT3, ATP2A2, MAP2, ACAP2, GPR37L1, ABR, GAS7, GPC1, ACTN4, NDUFV3, VPS28
Column: media-1.xlsx-20_MousePWAS_positive-Unnamed_12
Caption: a final data matrix of 3,368 proteins measured across 70 total samples (Fig. 1; **Supplemental Tables 1**)

Genes (12): CACNG2, FARSB, HADHB, APC, DCLK1, CTNNA2, MTCH2, DLAT, RPL30, RAP1GDS1, UQCRC1, CYB5R1
Column: media-1.xlsx-20_MousePWAS_positive-Unnamed_13
Caption: a final data matrix of 3,368 proteins measured across 70 total samples (Fig. 1; **Supplemental Tables 1**)

Genes (10): PRKCE, RPL32, SLIRP, SH3GL1, GPHN, HIBADH, PPP1R13B, ACTN4, SLC25A11, AHCYL2
Column: media-1.xlsx-20_MousePWAS_positive-Unnamed_14
Caption: a final data matrix of 3,368 proteins measured across 70 total samples (Fig. 1; **Supplemental Tables 1**)

Genes (9): ELAVL2, NDUFS8, ACTN1, AP2A1, DECR1, CHL1, FBXO41, CASKIN1, SDHD
Column: media-1.xlsx-20_MousePWAS_positive-Unnamed_15
Caption: a final data matrix of 3,368 proteins measured across 70 total samples (Fig. 1; **Supplemental Tables 1**)

Genes (8): GABRG2, LYPLA1, TCEAL5, CYC1, TMED10, SHANK2, BDH1, PLS3
Column: media-1.xlsx-20_MousePWAS_positive-Unnamed_16
Caption: a final data matrix of 3,368 proteins measured across 70 total samples (Fig. 1; **Supplemental Tables 1**)

Genes (8): ACTN2, DLGAP2, GSK3B, CREG2, EEA1, ARPP21, GCSH, GRIA2
Column: media-1.xlsx-20_MousePWAS_positive-Unnamed_17
Caption: a final data matrix of 3,368 proteins measured across 70 total samples (Fig. 1; **Supplemental Tables 1**)

Genes (7): SYNPO, NUDT21, ST13, MAP2K4, RPS5, DOCK3, LAMTOR2
Column: media-1.xlsx-20_MousePWAS_positive-Unnamed_18
Caption: a final data matrix of 3,368 proteins measured across 70 total samples (Fig. 1; **Supplemental Tables 1**)

Genes (6): DNM1L, NDRG2, SGIP1, PABPC4, SLC25A4, NDUFAB1
Column: media-1.xlsx-20_MousePWAS_positive-Unnamed_19
Caption: a final data matrix of 3,368 proteins measured across 70 total samples (Fig. 1; **Supplemental Tables 1**)

Genes (5): TAGLN3, DMTN, PDHB, GPS1, PITPNA
Column: media-1.xlsx-20_MousePWAS_positive-Unnamed_20
Caption: a final data matrix of 3,368 proteins measured across 70 total samples (Fig. 1; **Supplemental Tables 1**)

Genes (5): IDH3A, CS, SNAP25, TAGLN2, PLCB1
Column: media-1.xlsx-20_MousePWAS_positive-Unnamed_21
Caption: a final data matrix of 3,368 proteins measured across 70 total samples (Fig. 1; **Supplemental Tables 1**)

Genes (16): ALDOA, HNRNPA2B1, SRC, DPYSL2, SCG5, MAPK1, SF3B3, SCAMP3, ENTPD2, ADCY9, GPD1, TOM1, SEC22B, CAPNS1, WDR1, WDR37
Column: media-1.xlsx-21_MousePWAS_negative-Unnamed_5
Caption: a final data matrix of 3,368 proteins measured across 70 total samples (Fig. 1; **Supplemental Tables 1**)

Genes (15): TUBB4A, PKIA, GFAP, LDHB, GGT7, SGSM1, MDH1, KIF2A, GSN, MAP2K1, ESD, RAB10, RANGAP1, NPTX1, LTA4H
Column: media-1.xlsx-21_MousePWAS_negative-Unnamed_6
Caption: a final data matrix of 3,368 proteins measured across 70 total samples (Fig. 1; **Supplemental Tables 1**)

Genes (12): TUBA4A, WFS1, NPEPPS, SNRNP200, GAPDH, PKM, GLO1, PSMC4, GNAS, BPNT1, AMPH, S100A6
Column: media-1.xlsx-21_MousePWAS_negative-Unnamed_7
Caption: a final data matrix of 3,368 proteins measured across 70 total samples (Fig. 1; **Supplemental Tables 1**)

Genes (10): SLC7A14, CSRP1, ENO1, FASN, ISYNA1, ACP1, PSMC6, UBA1, ARF4, PDXP
Column: media-1.xlsx-21_MousePWAS_negative-Unnamed_8
Caption: a final data matrix of 3,368 proteins measured across 70 total samples (Fig. 1; **Supplemental Tables 1**)

Genes (9): DBI, DDX5, SELENBP1, GMPR, PTP4A1, EMC1, ATP8A1, GRHPR, EEF1A2
Column: media-1.xlsx-21_MousePWAS_negative-Unnamed_9
Caption: a final data matrix of 3,368 proteins measured across 70 total samples (Fig. 1; **Supplemental Tables 1**)

Genes (8): ALDH9A1, FBXO21, TRA2A, GIT1, TPI1, VCP, PRDX1, PAFAH1B3
Column: media-1.xlsx-21_MousePWAS_negative-Unnamed_10
Caption: a final data matrix of 3,368 proteins measured across 70 total samples (Fig. 1; **Supplemental Tables 1**)

Genes (8): RAP2A, S100B, RAB11FIP5, ABHD14B, PSMB6, SCCPDH, SF3B5, COX7A2
Column: media-1.xlsx-21_MousePWAS_negative-Unnamed_11
Caption: a final data matrix of 3,368 proteins measured across 70 total samples (Fig. 1; **Supplemental Tables 1**)

Genes (6): CDC50A, COMMD2, PSMD6, PKM, WDR82, CRK
Column: media-1.xlsx-21_MousePWAS_negative-Unnamed_12
Caption: a final data matrix of 3,368 proteins measured across 70 total samples (Fig. 1; **Supplemental Tables 1**)

Genes (6): LSAMP, SSR1, CYB5B, CPE, PSMD8, BOLA2B
Column: media-1.xlsx-21_MousePWAS_negative-Unnamed_13
Caption: a final data matrix of 3,368 proteins measured across 70 total samples (Fig. 1; **Supplemental Tables 1**)

Genes (6): PGD, MAPK3, STX6, LGALSL, AGAP3, NSFL1C
Column: media-1.xlsx-21_MousePWAS_negative-Unnamed_14
Caption: a final data matrix of 3,368 proteins measured across 70 total samples (Fig. 1; **Supplemental Tables 1**)

Genes (6): PLEC, SH3BGRL, SACM1L, PARK7, DGKG, PLXNB1
Column: media-1.xlsx-21_MousePWAS_negative-Unnamed_15
Caption: a final data matrix of 3,368 proteins measured across 70 total samples (Fig. 1; **Supplemental Tables 1**)

Genes (6): ACTR3, RAB1A, RABGGTA, PSMA6, SCRN1, DAGLB
Column: media-1.xlsx-21_MousePWAS_negative-Unnamed_16
Caption: a final data matrix of 3,368 proteins measured across 70 total samples (Fig. 1; **Supplemental Tables 1**)

Genes (10): MYL12A, HADHA, KHDRBS1, NHERF1, NDUFS8, IPO5, RPL13, NARS1, PCP4L1, DNM1L
Column: media-1.xlsx-22_HumanPWAS_positive-Unnamed_5
Caption: a final data matrix of 3,368 proteins measured across 70 total samples (Fig. 1; **Supplemental Tables 1**)

Genes (9): HSPA12A, PRKRA, ENSA, HADHB, NDUFAB1, COL1A1, MGST3, RPL10, AP3D1
Column: media-1.xlsx-22_HumanPWAS_positive-Unnamed_6
Caption: a final data matrix of 3,368 proteins measured across 70 total samples (Fig. 1; **Supplemental Tables 1**)

Genes (8): RPL4, TPM2, ATP6V0C, GNB5, CPLX1, FTH1, PALM, RPLP0
Column: media-1.xlsx-22_HumanPWAS_positive-Unnamed_7
Caption: a final data matrix of 3,368 proteins measured across 70 total samples (Fig. 1; **Supplemental Tables 1**)

Genes (8): TIMM44, DCLK1, RPL3, MAP2, PPP2R1A, COL1A2, RPS3, PLS3
Column: media-1.xlsx-22_HumanPWAS_positive-Unnamed_8
Caption: a final data matrix of 3,368 proteins measured across 70 total samples (Fig. 1; **Supplemental Tables 1**)

Genes (7): MAP1B, RPS5, OGN, RPL13A, ACTN4, VGF, ST13
Column: media-1.xlsx-22_HumanPWAS_positive-Unnamed_9
Caption: a final data matrix of 3,368 proteins measured across 70 total samples (Fig. 1; **Supplemental Tables 1**)

Genes (7): INF2, DMTN, RPL27A, IDH3B, MYL9, RAP1GDS1, GAS7
Column: media-1.xlsx-22_HumanPWAS_positive-Unnamed_10
Caption: a final data matrix of 3,368 proteins measured across 70 total samples (Fig. 1; **Supplemental Tables 1**)

Genes (7): RPL5, DNAJC6, MYH11, EEA1, OSBPL1A, AHCYL1, NCALD
Column: media-1.xlsx-22_HumanPWAS_positive-Unnamed_11
Caption: a final data matrix of 3,368 proteins measured across 70 total samples (Fig. 1; **Supplemental Tables 1**)

Genes (7): TAGLN2, PPP2R5D, CYRIB, TIMM8A, RPL21, AAK1, AP2A1
Column: media-1.xlsx-22_HumanPWAS_positive-Unnamed_12
Caption: a final data matrix of 3,368 proteins measured across 70 total samples (Fig. 1; **Supplemental Tables 1**)

Genes (6): ACTA2, CS, RPS9, CALB1, SULT4A1, MAP7D1
Column: media-1.xlsx-22_HumanPWAS_positive-Unnamed_13
Caption: a final data matrix of 3,368 proteins measured across 70 total samples (Fig. 1; **Supplemental Tables 1**)

Genes (6): RPL34, SLC2A3, MTX2, ACTR10, TCEAL5, TAGLN
Column: media-1.xlsx-22_HumanPWAS_positive-Unnamed_14
Caption: a final data matrix of 3,368 proteins measured across 70 total samples (Fig. 1; **Supplemental Tables 1**)

Genes (6): ACTN1, TCP11L1, COL14A1, RPS3A, COA6, MFN2
Column: media-1.xlsx-22_HumanPWAS_positive-Unnamed_15
Caption: a final data matrix of 3,368 proteins measured across 70 total samples (Fig. 1; **Supplemental Tables 1**)

Genes (5): RSU1, RPL26, ATP2A2, CPLX2, VAPB
Column: media-1.xlsx-22_HumanPWAS_positive-Unnamed_16
Caption: a final data matrix of 3,368 proteins measured across 70 total samples (Fig. 1; **Supplemental Tables 1**)

Genes (5): FERMT2, ATP1A1, SYNPO, RPS18, AKAP5
Column: media-1.xlsx-22_HumanPWAS_positive-Unnamed_17
Caption: a final data matrix of 3,368 proteins measured across 70 total samples (Fig. 1; **Supplemental Tables 1**)

Genes (11): COX7A2, TUBB4A, DDX5, MACROH2A1, PLXNB1, RAP2A, C3, SELENBP1, TPI1, FASN, ALDOA
Column: media-1.xlsx-23_HumanPWAS_negative-Unnamed_5
Caption: a final data matrix of 3,368 proteins measured across 70 total samples (Fig. 1; **Supplemental Tables 1**)

Genes (6): L1CAM, SH3BGRL, HNRNPA2B1, GSN, EHD1, CCK
Column: media-1.xlsx-23_HumanPWAS_negative-Unnamed_6
Caption: a final data matrix of 3,368 proteins measured across 70 total samples (Fig. 1; **Supplemental Tables 1**)

Paper: PMC10312637 (part 3 of 3)
